Source: Rummagene, which extracts columns of genes from supplementary tables. Genes are given as human symbols even where the study used another organism, and not in the table's order.

Genes (5): BAG6 C6orf47 CLIC1 GPANK1 PRB3
Column: 122_2023_Article_4367.nxml--Gene
Caption: total of six putative protein-coding genes according to the Morex v3 genome assembly (Fig. **2**)  Predicted genes in the Sptm1 region. G, geneG1G2G3G4G5G6

Paper: PMC10140075
